Paper: PMC12215757
Source: Rummagene, which extracts columns of genes from supplementary tables. Genes are given as human symbols even where the study used another organism, and not in the table's order.

Column: 41598_2025_2848_MOESM2_ESM.xlsx-Total_Functional_Annotation-Gencode
Genes (1564): BANF2 THEM4 DENND1B LZTFL1 PINX1 RTEL1 CEMIP APEH OTUD7A MEF2C INTU RPAIN GCKR COL4A1 HOXD3 PPIA IFNA8 PXDNL SLC38A10 RSL1D1 KCNJ13 TNIP2 MRPS18C PSMC1 IL6R BAG6 PPARG EN1 FADS1 ACSS3 IGF2R SLC36A2 RASGRF1 CDHR4 DOK3 LIMCH1 EFHD1 HYI CREB3L3 ITSN2 HYKK RHOU CNTN5 TGFBRAP1 ERBB4 TSC2 GAB2 LAIR2 SLC7A9 RIC8B PPARGC1B DNA2 EGFR PHIP TCF7L2 MYT1L SCGN BET1L PPM1F H4C8 PMFBP1 DNAJA1 BLTP1 CD226 CCSER1 DAXX ESYT2 ITGB8 PIWIL1 RAD18 ZNF25 ADAD1 REEP5 WDR46 PCSK6 CNKSR2 H4C4 UROC1 P4HA2 ZNF813 CXCL11 CLEC16A TMEM175 ST3GAL3 CARS1 ACACA H2AZ2 MPPED2 SSTR3 TACR3 ZFYVE1 CSRNP3 PRC1 IL4I1 FSHB ADD1 TAFA1 CKAP4 ANKRD27 SHISA6 PIK3CB SARNP STARD3 TST WRN CRLS1 RERE MAPT CH25H SBF2 USH2A ANK3 CFAP299 CNTN3 ENO1 WAC ANKRD28 DPM1 AKR1C2 LRP1B CHRNA4 NECTIN2 NTM DOCK5 NAA38 FAF2 THRB ZSCAN23 FBXO7 FOSL2 UNC119B UBASH3A REEP3 CIB2 STK24 ABCC4 CR1L REV1 CADPS2 TMEM132C TMEM106A COL4A4 VPS9D1 TSPAN1 CCDC200 CCDC51 IL6 SGIP1 SLC25A46 ADAMTS4 PRR18 KDM4A ZFYVE28 ACKR3 MAD1L1 ABO AFG2A SYNJ1 PRTN3 TRAIP LRRC8C IFRD1 WFDC12 ARL11 CNEP1R1 PSORS1C1 C14orf39 RAB8B POLR2A TENT4B IMPDH2 DACH1 ARVCF CHRNA3 PDE6G DYNC1H1 TJP2 GGACT SCN2B DCAF4 NT5DC1 BOD1L1 CXCL10 SNPH SDAD1 GSC SHFL SLCO4A1 STK10 TTC8 LCMT2 UQCRH ZSCAN16 SUMF1 LEO1 DNAJC11 MMAA SH3GL2 KRTCAP3 UNC45A HTT ANKK1 FGD6 AKAP19 GATAD2A IZUMO1R HK3 COL6A3 PTEN PGAP3 CHDH ABHD12 STAT6 ERG SOSTDC1 TMEM98 RGR PRIM2 SPRR2B RAB1A CCDC138 ARL15 SLC22A1 ARPP21 INKA2 PCBP3 PGC MTX2 DNAH5 GNAT1 RBFOX1 PPP1R1B GSDMB GRHL2 ABCC5 TXNDC9 ABHD17C ABCB5 KANSL1 PRSS16 PDCD1LG2 PKP1 KPNA2 TSPAN16 ZFPM1 EIF2S2 AKAP6 STAG3 FANCM FBN1 SMU1 LOXL1 MKLN1 MYO1D POC5 LUC7L DDX42 POU5F1 BRD3 IL21 NPBWR2 CPN1 ZWINT ANKRD44 HOXD4 PHKG1 UIMC1 DDX5 THBS3 ABCA8 CSF3R PDHA1 KCNJ6 TOX CCDC184 EEFSEC WFDC5 CD3E COL5A1 PGPEP1 P2RX3 PFDN6 SLC44A4 BACH1 TMBIM6 STRADA ZNF513 C2 ZNF143 BRD1 NCAM1 SMARCC1 ZNF101 PRRG4 AMOTL2 PLXNA1 MC1R PAX3 NFIA DDX41 ACADS IQSEC1 ING4 MC2R HLCS EYA4 CSF3 TP53 CARMIL2 TMEM43 ZSCAN9 ECE1 NEK9 CCDC89 ORC6 RUVBL1 MAP2K2 ISG20 LRPPRC SERPINC1 QSER1 GDF11 GPR139 NHLRC1 SLC16A1 TMOD3 DPF1 LDLR KLF14 GSPT1 MICU1 SDHAF3 RNLS SLC9A8 FBXO40 TCF25 NICN1 ZNF106 C1QTNF6 KDM1B SNX17 GBA1 CYP2A6 SMAD4 PRXL2A MYO16 LRFN5 ZNF346 USP3 FOXE1 NEU1 ERLIN1 NAA25 LAMP1 SGCD RELN FRMPD2 FOXB2 ASPDH CTHRC1 AICDA S100A11 ATP2B1 PRIM1 SEMA6D IL36R NLGN1 BEND7 CACNA2D1 CENPL KIF3B FGD3 CHRNA5 SPMIP3 CC2D2B ADAMTS1 SNORC ZBTB22 POM121C GPR78 BAGE4 GDI2 DAG1 EFCAB7 FNDC4 SHROOM3 NFKBIL1 SCML4 UVSSA APBA2 MICAL2 ERVK3-1 FEN1 SYCP2L HEMGN API5 ALDH1A1 SEC16B SHLD1 AKIRIN1 DLK1 ZNRF3 MAN2A2 ALKBH8 FOXO1 TCAP MED1 TCP11L2 CDH18 HERC2 TRIM25 PRR12 STX6 H2BC11 OPTN TBC1D22A ACBD3 IBA57 ETAA1 ZFP69B RBM6 ATXN7L1 NRXN3 BIN2 MRPL28 SNCA ETS1 OR7A17 SMARCE1 FMN1 KCNA4 RPS6KL1 TMEM106B GRIN2B ZBTB20 GGCX SIK1 DRD2 PRKN PDE3A UBN1 COL12A1 FBXL17 ARID2 RARB FOXC1 APTX NOL3 AIF1 PPP5C FAM110C EIF4E PKD1L3 BRAF CDH13 STMN3 MEI1 IRAK1BP1 GSDMA TAS1R2 C2CD5 NEK5 COXFA4 PIK3CG IL18R1 PPP1R21 NOBOX SH3PXD2B CRHR1 BLOC1S2 SFI1 PPP4R3A ARID3A RYR2 SORCS1 CD34 ZNF704 CKM BIN3 UBA3 RAB5B RC3H1 ST8SIA1 ZMAT4 DNAJB12 MST1 RIF1 FRYL LURAP1 FAN1 CBLB LEFTY1 C1QBP P2RX6 DCAF7 TCTA TTC12 CCDC171 SVEP1 UNC93A ASB8 SERPINB7 CCSER2 MBOAT1 VAMP5 RUFY3 AKAP12 PPM1G LRRN4 MRPS22 ATP11A IPO7 TMEM120B TBC1D3B SLC45A2 HLA-DQA1 DALRD3 PNPT1 HORMAD2 KRTAP4-11 ADGRD1 MAT2B LIMK1 RALY TMEM14B PEX3 MSH5 WNT2B MAP4K4 CDK12 RPS6KA2 ZBTB12 MMP19 KIF2B ATXN1L MTCL1 NRDE2 DMC1 SH3YL1 L3MBTL3 SMARCA4 H2BC5 NOTCH1 PRRC2A FLT1 ANTXR2 PDE4B EIF2B2 CAMKV CDHR1 KPNA4 GANC ZNF385D NRAP H1-10 ZRANB3 TENT4A CST9 NDUFB1 FANCB MYOF CKS2 SMC4 WFS1 MROH9 ORMDL3 DYRK1A TNFSF4 IFT172 MCM8 HDAC4 LRRC66 RRAS FES HMCES AREL1 EHMT2 ATP2C2 ATG5 WNT10A RAD54L SLC6A9 FAM13A KLHL25 FBXW12 CEP112 F2RL3 NEUROD2 PELI2 ASH2L GAS6 JOSD2 MESD ZCCHC2 ZNF729 PLG LPA BMP2 PRDM13 RLBP1 LIN28B CELF1 SCEL SMAP2 OCIAD2 ZBTB46 TUBB3 RUNX2 PNP WDR41 ATXN2 MTHFR TSPAN11 LRMDA TANGO6 MYL2 CFAP69 EGR3 CHD7 PGF COL10A1 DST BRCA1 COL11A2 HES4 ADGRL3 GABRB3 PKD2L1 CIITA PERM1 MAPKBP1 COLQ ADGRB2 RNF123 TNFRSF11A ILRUN TIAM1 AFF3 SEMA3F PITPNM2 NPFFR2 LSAMP ZSCAN29 CPS1 FAM193B KCNMB4 COMMD8 KDELR3 VPS33B ZFHX3 KAZALD1 STXBP5L BNC1 SRPK1 GPC6 PLXNB1 IHO1 GABRR2 MYRF ZXDC SLC39A8 AKR1B15 VWA5A DGKQ H3C13 EYA2 BCL2L11 ZNF423 CASP8 RORA OSCP1 CEP89 GABRA2 LHX8 ZBTB37 FAM81A NPHS2 TAPBP CD46 ZNF804A CDH20 EMC10 TOX3 COL18A1 RILPL2 ZFP42 IREB2 MAT2A ARHGAP15 PIPOX ZNF862 C2orf15 CNOT12 R3HDM1 NFAM1 TTC28 TSPAN14 MTCH2 RETREG1 KIF11 TNRC6B B3GALT4 PDPK1 ZNF618 TMEM263 SH3PXD2A TLE4 BMPER SERHL2 GLYR1 NUCB2 MAPKAP1 KALRN SLC25A12 ZRANB1 ZNF638 SLC38A3 DDX31 FOXO3 ASPA KCNMA1 PCSK5 DPP10 SPINT1 TPM1 BNC2 VEZT SLC35F2 OCA2 TUBGCP4 UTP20 INSIG1 RPA3 EDARADD NOG DLX5 KLF9 COPRS NSG2 LAMB2 HEYL RFX7 FCER1G FAM180B TM6SF1 ARL17B FRS3 VAT1 SLC12A1 SLC17A9 H3C4 CPSF2 SNX29 GARIN5A SLC22A7 RNF44 SPRED2 DOCK4 EIF5B EGLN1 RCBTB1 GIGYF2 TLR6 PAMR1 MGAT5 TREX1 SELP AKR1D1 GPATCH1 SSR1 TRIM71 INO80 TMEM258 BRSK1 DAB1 IP6K1 JAZF1 ATP13A4 APOE TRA2A CDCA2 DLST DARS2 NEB AS3MT CEP350 HOOK1 TWSG1 MSI2 CDRT15 POLI GRIK2 RRBP1 FASLG TULP4 RAD51B LRRC4C BABAM2 WDR1 ELOVL2 NDUFS3 HLA-DQB1 SNTG1 ADGRA2 CHN2 PSMB4 FAM234A MAML3 LY6G5B NLRP11 SNX9 APCDD1 ZNF276 RBM5 RORB INHBB CYTIP GRSF1 GBP6 SRRM3 GCNT3 CRIP3 IL10RA UBASH3B SH3RF1 KHDRBS2 POLQ FIRRM CDKL1 DDX17 SLC24A5 MIS18BP1 CCT6A SGCB NRXN1 ACKR1 ARHGAP42 IGF2 ZNF281 H4C5 SGK3 TMTC1 ROBO2 CHD6 LARGE1 WNT3A KIF21B PRLR CALY POLG TEKTIP1 LARS1 ACAA2 TEF KLHL1 CACYBP TPMT PDE10A SOD2 ADGRA1 RPA1 THSD4 MYLK3 LRRC75A TFAP2B LY6G5C PIK3AP1 SPATA2 MTHFD1 GRIN3A CELSR2 LRRC28 PSRC1 KLHDC1 TMED10 BSN FANK1 GCC1 BARHL2 FKBP3 KIDINS220 PAIP2B IKZF1 RBM26 PSD3 ABCC8 WDR36 RPTN H3C8 POGZ CHUK CDH4 CSMD1 RAD50 NTHL1 CAMK4 ZNF407 MED24 ITGB3BP CYP1B1 LPP ALG6 RPN1 HELQ NOL4L RABGAP1L ACTR1A NBR1 PHLPP1 ATCAY CELF2 CMC2 ARL1 GTF3C4 SUSD1 YIPF4 MLEC NRP1 EXOC2 TSLP KAT5 NSF CYLC2 DCHS2 MTX1 RBM25 EXO1 SLC23A2 CCZ1 PPP2R3A FARS2 HRK ANKRD50 RND2 KCNH3 PRRG2 CDC5L TXNDC8 PMS1 PGR DEF8 NOTCH4 MYH11 WSCD1 KRTCAP2 CGNL1 PHC1 SGPP2 ADNP ASIC2 HNRNPA1L2 AP4B1 TLNRD1 F13A1 APH1B SEMA6C UBXN11 MOCS3 FASTKD2 TRPM1 PROX2 PPP1R17 MGA AGMO STYXL1 MPZL2 MAGI3 MUC22 ATRIP ECHS1 ADAM17 NSUN3 EXOC3L2 FURIN VPS13A LRRC41 PILRA ACYP1 RGS12 HAT1 H1-4 SRPK2 IL33 CNOT2 PPIH TRAF3 AKR7A2 LRIT1 ZNF165 PLCXD1 ACOT11 SLC25A20 AHNAK CDKN2AIP TFF3 OTUD7B CBX8 ABHD16A FMNL3 HLA-DPA1 DMRT1 AP5B1 HOXD1 GORASP2 ABRAXAS1 EYA1 TOP3A ZNF273 ZPBP2 SYT14 CHLSN RBM47 PCDH17 PPP2R2C KLHL6 TRPM3 B4GALT2 TCHHL1 CYYR1 RIMBP2 CCDC30 PUM3 ARFGEF2 APOC1 SCMH1 MTA1 AXIN1 KPNA3 KIRREL1 KCNIP1 LDLRAD4 H2BC18 TOMM40 GALNT13 PFKM XPC KCNK3 NPLOC4 DSG3 DCUN1D4 NFKB1 PRDM16 SIX3 DCLRE1B EBPL LSM3 KCNQ5 STXBP4 SLC60A1 ELOVL6 ZHX3 IL2 ARL17A GNB3 ANKS1B MRPS15 CAMSAP1 ATP6V1G1 STAU1 SIPA1 SELE FOXP2 PCLO WAPL PBX1 BANP C16orf95 AKR1C3 CCL20 VCPKMT SKIDA1 UHRF2 SUZ12 TGM7 TMEM121B MTERF2 MVB12B GLT1D1 GRIP1 AFG1L ZNF599 SUFU EPHX1 MON1A CST3 BANK1 TGFBR1 PPP1R42 TFAP2D ZNF277 MICA DIP2C TIPARP MSL2 PGGT1B RCCD1 SSRP1 TCERG1L MOGAT1 ALKAL2 IKZF3 PZP OSBPL6 ZSCAN12 BRAP GPR45 ERN1 IL4R ACTL9 NOSIP PIK3C3 ZNF518A TRIM59 SLC14A2 KIAA1217 APOL2 LSMEM1 MEX3B HDX CDKAL1 RAD52 DBNDD1 ST7L XRCC5 SAMD3 EFEMP1 FNDC3B AGR3 ANAPC4 CWF19L1 NEGR1 PTPRG DSCAML1 TYR EXD1 NAMPT PTPRD OPA1 CCNT2 OR4C12 CNBP OVOL1 GRM3 SETBP1 ARAP2 MYEF2 F5 WDR72 ZCCHC4 TRMT6 MRPS14 DCLK3 C10orf71 VPS26C ACSL1 PLD5 NMRK2 SHC3 IFTAP CDH2 ARL14EP RGL2 KCTD9 FBRSL1 ACP1 STH PARL PABPC4 RGS11 PURB COPG1 CCNL1 SEMA4D TPM4 JCAD AMACR RIPPLY3 ARIH2 TNFAIP6 QRICH1 CHRND DRD1 TGFB2 SLC28A1 F12 PRRX1 METTL18 HLA-A LAMA2 TNIK ART3 HLA-B CALCR COL28A1 FANCA PSPH AGBL1 AKAP1 ATF6 CNOT8 CUX2 KCNB2 BMP4 NAT2 TREM2 RHOA CFAP161 FTO CREB5 CD274 DIDO1 IL33R ZNF483 MCRS1 TMC1 INSR CHRNB4 SLC25A10 FAT1 MAPDA GRM7 CYP26A1 RXRG ZNF518B HLA-F PTGR1 CST1 ZEB2 IL5 SLC36A3 PRPF40B TXN CUX1 HS6ST3 HEATR3 GJD2 NKAIN3 DHX58 SYNE2 SDR42E2 ZBTB38 POLG2 FADS2 GID8 SOX6 HIVEP3 RFX3 UTP6 D2HGDH PCMTD1 NR3C2 HSPG2 FGF5 EPX CAPZA1 SLC68A1 RNF114 KCNK9 HELB CXCR5 PLXNB2 CFAP20DC SPATA22 ARHGEF2 IRF4 CDNF IMMP2L RELA INPP1 PRKDC SEC11C TDRD3 PNPLA7 TRIM49B TRPS1 TMEM150B C5orf47 LRIT2 SPPL3 WNT3 ZKSCAN8 BCO1 ZNF516 VPS35 HR MSANTD1 VAMP8 RBM19 TNRC18 TASOR2 NANOS3 MGST3 IQCE USP4 DCC SDE2 MECOM DHX38 YBX3 EXOC8 HMGA2 GABRB1 MST1R UNC5C CD55 CYP51A1 ATP8B4 CLU MYCBP2 SPIRE2 ELAVL2 SHC4 ABI3BP PTPRF FLG ITPKA IQUB EIF2B4 MAPK6 GPD2 MYBPC2 TLR1 ADSS2 ODF1 MFSD12 SFXN3 SLC75A1 LOX ZNF318 CHCHD6 PURG TP63 EMSY LHFPL2 DFFB LCORL UBE2L3 NFIC CYP2W1 ARHGAP22 GCFC2 FGF10 HMGN3 RASSF3 NCKAP5 RAPH1 ESRRG PMAIP1 BCL11A MTMR3 SV2A RBFOX2 NFU1 NRBP1 DENND1A H2BC13 SBNO2 NEDD4L MSH2 SYDE2 CLDN11 HBG2 UBL4B KITLG GUCY1A2 IPO11 LRRFIP1 CTBP2 LRRC8D CDKN2B PDE11A MLH3 PARVB RRAGC HYDIN SMAD3 CADM2 SOX7 PIK3R3 CLEC18C C6orf47 LAMA1 SLC26A8 NAAA FPGT-TNNI3K PTPN11 SGK1 SLC22A2 OTOF MYO5B CYP2J2 ARMS2 MRPL33 ATP6V0A2 ZC2HC1C SMAD7 COL25A1 SUOX SF3B1 SH2D7 PVRIG G3BP1 FANCI KCNK5 FLACC1 FGF13 CSE1L CTTNBP2 GRIA4 PODXL STMN2 ZKSCAN3 FARSB ADAMTS3 HTR7 NCAM2 MACROD2 SGCZ NRCAM SPPL2C DPP6 BEND3 TXNL4B YLPM1 PRR27 RD3L SORCS3 NAP1L4 MSH6 FARP1 RYR3 CD300LG TNPO3 CSNK2B CLIC6 PKHD1 KCNAB1 IGF2BP1 PRICKLE2 UBA7 TGFA ZDHHC11 EIF4EBP1 MFSD6 PHF14 ZC3HC1 SCAF11 PTPRR RNASEH2C CSH1 AXDND1 NDUFS2 TEX9 ST18 ZNF138 CARMIL1 C1QTNF5 SP110 HSD17B12 PCCA MIOS CXCL9 NKX2-3 CASZ1 GPANK1 H3-3A LPL EIF3M DLG2 VIPR2 H2BC21 SLC39A11 ARHGEF7 OR1E2 ERC2 OTULINL DNAJC14 HIBCH XKR6 EDAR CCNJ NGEF PEX5 LRRC4B SLC22A3 LRRC7 DPEP1 THSD7B BMPR2 DUSP6 AHCYL1 BICRA AAK1 FBXL20 POR GNRH1 SH2B3 SYN3 BIRC6 CHGB KSR2 B4GALNT2 ARHGAP27 ZFHX4 TMC5 LINGO2 CCDC73 HECTD4 MFAP4 PCNX3 MDH2 AKAP11 SCCPDH ATP13A1 FSTL5 BDNF HLA-DRA IQGAP1 BICC1 LRRC37A2 AP1M1 STON1-GTF2A1L ZNF257 SUMF2 TMA7 COL4A3 PI3 TMEM18 TLR10 TERT MLLT10 BACH2 TNFSF11 SPRY4 C1orf53 TLK1 RPS18 TOP3B TM4SF20 AGPAT4 COX7B2 IFI16 PLOD1 ZNF248 NRIP1 FAM181A ITPR2 SPRTN ZNF366 ANK2 HAPSTR1 IDH3A GRM5 TLK2 SMARCD2 BMP3 MARK4 KCNS1 OCIAD1 CACNA1D IPMK TRAFD1 PSMD3 GNG4

Column: 41598_2025_2848_MOESM3_ESM.xlsx-Sheet1-Unnamed_2
Genes (9): UIMC1 HELQ MCM8 APOE IRF4 PRRC2A TMEM150B SYCP2L AXIN1
